Paper: PMC10338213
Source: Rummagene, which extracts columns of genes from supplementary tables. Genes are given as human symbols even where the study used another organism, and not in the table's order.

Column: BLOODA_ADV-2022-007956-mmc1.docx-0-Genes
Caption: Supplemental Methods, Figures, Tables, and References
Genes (9): PHC1 PHC2 UBA2 PIAS1 BMI1 SAE1 SUMO1 PHC3 UBE2I

Column: BLOODA_ADV-2022-007956-mmc1.docx-1-Genes
Caption: Supplemental Methods, Figures, Tables, and References
Genes (8): UBE2I SUMO1 SAE1 PHC2 RING1 UBA2 CBX2 BMI1
